Paper: PMC8655035 (part 3 of 3)
Gene lists read by software from the paper's tables and supplementary files (Rummagene). Names were converted to human gene symbols, whatever the organism studied; row order is not kept.

Column: 41467_2021_27442_MOESM5_ESM.xlsx-Supplementary_data_2-Unnamed_63
Caption: there was no evidence for GPCR mediated signalling (Supplementary Fig. 3a and Supplementary Data **2**)  Supplementary Data 2
Genes (15): AP2A2, ARAF, ATP5MC3, ELK1, EPHA2, HLA-E, HLA-F, IGF1R, MAPK8IP2, RAC2, SLC2A1, TEK, THBS2, TNC, ZNF233

Column: 41467_2021_27442_MOESM5_ESM.xlsx-Supplementary_data_2-Unnamed_64
Caption: there was no evidence for GPCR mediated signalling (Supplementary Fig. 3a and Supplementary Data **2**)  Supplementary Data 2
Genes (14): CREB3L2, DIAPH1, FLNB, HLA-B, HMOX1, MAPKAPK2, NDUFA8, NGF, SGK2, TGFBR2, TLR4, TNXB, VASP, WASHC4

Column: 41467_2021_27442_MOESM5_ESM.xlsx-Supplementary_data_2-Unnamed_65
Caption: there was no evidence for GPCR mediated signalling (Supplementary Fig. 3a and Supplementary Data **2**)  Supplementary Data 2
Genes (15): ACTB, ANGPT4, ARPC2, BST2, COMP, COX6C, FZD2, FZD8, HLA-E, HLA-F, IL1RAP, ITGA11, PIK3R2, SUFU, TNC

Column: 41467_2021_27442_MOESM5_ESM.xlsx-Supplementary_data_2-Unnamed_66
Caption: there was no evidence for GPCR mediated signalling (Supplementary Fig. 3a and Supplementary Data **2**)  Supplementary Data 2
Genes (13): AP2A1, FOSL1, HLA-E, HLA-F, HRAS, IL1B, LAMB3, LAMC1, PIK3R2, PIP4K2A, RAC2, SOCS3, UQCRC2

Column: 41467_2021_27442_MOESM5_ESM.xlsx-Supplementary_data_2-Unnamed_67
Caption: there was no evidence for GPCR mediated signalling (Supplementary Fig. 3a and Supplementary Data **2**)  Supplementary Data 2
Genes (12): ADCY7, AP2M1, CREB3L2, IL1R1, LAMB3, MYL12B, NDUFS3, OAS1, PDGFA, RASGRP1, SRC, WNT5A

Column: 41467_2021_27442_MOESM5_ESM.xlsx-Supplementary_data_2-Unnamed_68
Caption: there was no evidence for GPCR mediated signalling (Supplementary Fig. 3a and Supplementary Data **2**)  Supplementary Data 2
Genes (11): AKT1, CDC42, CREB3L2, IGF1R, ITGAV, ITPR3, NDUFB11, PIK3R2, PIP5K1C, PLA1A, TEK

Column: 41467_2021_27442_MOESM5_ESM.xlsx-Supplementary_data_2-Unnamed_69
Caption: there was no evidence for GPCR mediated signalling (Supplementary Fig. 3a and Supplementary Data **2**)  Supplementary Data 2
Genes (13): ARPC2, ATP5MC1, DUSP3, IL1B, JAG1, LAT, NGF, PDGFA, PIK3R2, PPP1R12C, RAC2, VEGFA, ZFYVE27

Column: 41467_2021_27442_MOESM5_ESM.xlsx-Supplementary_data_2-Unnamed_70
Caption: there was no evidence for GPCR mediated signalling (Supplementary Fig. 3a and Supplementary Data **2**)  Supplementary Data 2
Genes (12): ANGPT4, CCL2, CFL2, COL1A1, COL6A2, HLA-A, ITGA5, MRAS, PLCB3, RRAS, SMARCA2, WNT2

Column: 41467_2021_27442_MOESM5_ESM.xlsx-Supplementary_data_2-Unnamed_71
Caption: there was no evidence for GPCR mediated signalling (Supplementary Fig. 3a and Supplementary Data **2**)  Supplementary Data 2
Genes (12): CCL2, COL1A1, ELK1, FGD1, FZD7, HLA-F, MET, NTRK2, RAB8A, RAC2, RPS6KA4, SDHD

Column: 41467_2021_27442_MOESM5_ESM.xlsx-Supplementary_data_2-Unnamed_72
Caption: there was no evidence for GPCR mediated signalling (Supplementary Fig. 3a and Supplementary Data **2**)  Supplementary Data 2
Genes (11): ACTG1, ADCY9, ATP5PO, BST2, ELK1, FLNB, FZD1, ITGA5, NOTCH3, RAB4A, SIPA1

Column: 41467_2021_27442_MOESM5_ESM.xlsx-Supplementary_data_2-Unnamed_73
Caption: there was no evidence for GPCR mediated signalling (Supplementary Fig. 3a and Supplementary Data **2**)  Supplementary Data 2
Genes (11): CD44, DAB2, FLNB, HRAS, ITGA5, ITGAV, LAT, NDUFS2, OAS2, PIK3AP1, RRAS2

Column: 41467_2021_27442_MOESM5_ESM.xlsx-Supplementary_data_2-Unnamed_74
Caption: there was no evidence for GPCR mediated signalling (Supplementary Fig. 3a and Supplementary Data **2**)  Supplementary Data 2
Genes (10): DUSP1, ENAH, FGF5, HLA-C, HLA-F, ITGA3, ITGA8, TEK, TGFB1, TSC2

Column: 41467_2021_27442_MOESM5_ESM.xlsx-Supplementary_data_2-Unnamed_75
Caption: there was no evidence for GPCR mediated signalling (Supplementary Fig. 3a and Supplementary Data **2**)  Supplementary Data 2
Genes (9): ACTN1, CLTB, CREB3, HRAS, SMAD3, SSH1, TIAM1, TNXB, YWHAH

Column: 41467_2021_27442_MOESM5_ESM.xlsx-Supplementary_data_2-Unnamed_76
Caption: there was no evidence for GPCR mediated signalling (Supplementary Fig. 3a and Supplementary Data **2**)  Supplementary Data 2
Genes (9): AKT1S1, CDC42, COMP, FZD8, ITGA1, NGF, RASSF1, WWP1, ZNF853

Column: 41467_2021_27442_MOESM5_ESM.xlsx-Supplementary_data_2-Unnamed_77
Caption: there was no evidence for GPCR mediated signalling (Supplementary Fig. 3a and Supplementary Data **2**)  Supplementary Data 2
Genes (9): HLA-F, IQGAP1, ITGA3, PNPLA2, RAB31, RUNX1, SRC, VEGFA, ZNF311

Column: 41467_2021_27442_MOESM5_ESM.xlsx-Supplementary_data_2-Unnamed_78
Caption: there was no evidence for GPCR mediated signalling (Supplementary Fig. 3a and Supplementary Data **2**)  Supplementary Data 2
Genes (10): ACTB, ANGPT4, C5, EHD2, ELK1, EZR, LAMC3, MET, RPTOR, RRAS

Column: 41467_2021_27442_MOESM5_ESM.xlsx-Supplementary_data_2-Unnamed_79
Caption: there was no evidence for GPCR mediated signalling (Supplementary Fig. 3a and Supplementary Data **2**)  Supplementary Data 2
Genes (9): ACSL5, FLNC, FZD2, ITGA4, ITGAV, MET, SRC, TNXB, ZNF443

Column: 41467_2021_27442_MOESM5_ESM.xlsx-Supplementary_data_2-Unnamed_80
Caption: there was no evidence for GPCR mediated signalling (Supplementary Fig. 3a and Supplementary Data **2**)  Supplementary Data 2
Genes (10): EPN1, FGF5, HRAS, LAMC1, MAP2K3, MYLK, SDC4, TGFB1, TLR4, ZNF254

Column: 41467_2021_27442_MOESM5_ESM.xlsx-Supplementary_data_2-Unnamed_81
Caption: there was no evidence for GPCR mediated signalling (Supplementary Fig. 3a and Supplementary Data **2**)  Supplementary Data 2
Genes (10): ADCY7, AGAP1, AKT1, BAD, COMP, PIK3R2, PPP1R12C, RPS6KA2, WNT5A, ZNF418

Column: 41467_2021_27442_MOESM5_ESM.xlsx-Supplementary_data_2-Unnamed_82
Caption: there was no evidence for GPCR mediated signalling (Supplementary Fig. 3a and Supplementary Data **2**)  Supplementary Data 2
Genes (9): ACTG1, IL7R, JUN, MRAS, PIM1, PPP2R5B, SMAD3, WNT2, ZNF33B

Column: 41467_2021_27442_MOESM5_ESM.xlsx-Supplementary_data_2-Unnamed_83
Caption: there was no evidence for GPCR mediated signalling (Supplementary Fig. 3a and Supplementary Data **2**)  Supplementary Data 2
Genes (10): ARFGAP1, CDC42, COX17, FLNA, GNG12, HRAS, LAMC3, PKM, THBS2, ZNF223

Column: 41467_2021_27442_MOESM5_ESM.xlsx-Supplementary_data_2-Unnamed_84
Caption: there was no evidence for GPCR mediated signalling (Supplementary Fig. 3a and Supplementary Data **2**)  Supplementary Data 2
Genes (9): ADCY9, CACNB3, HLA-C, HRAS, ITGA5, ITGA8, MYL9, VEGFA, ZNF19

Column: 41467_2021_27442_MOESM5_ESM.xlsx-Supplementary_data_2-Unnamed_85
Caption: there was no evidence for GPCR mediated signalling (Supplementary Fig. 3a and Supplementary Data **2**)  Supplementary Data 2
Genes (10): ATP6V0C, EPHA2, ITGA4, ITPR3, LIMK1, NDUFA3, NEDD4, NOTCH2, TNC, ZNF614

Column: 41467_2021_27442_MOESM5_ESM.xlsx-Supplementary_data_2-Unnamed_86
Caption: there was no evidence for GPCR mediated signalling (Supplementary Fig. 3a and Supplementary Data **2**)  Supplementary Data 2
Genes (10): ACTN1, BAD, CACNB4, HPSE2, MAGI1, MET, MLST8, SMURF2, VASP, ZNF790

Column: 41467_2021_27442_MOESM5_ESM.xlsx-Supplementary_data_2-Unnamed_87
Caption: there was no evidence for GPCR mediated signalling (Supplementary Fig. 3a and Supplementary Data **2**)  Supplementary Data 2
Genes (10): ACTB, ARAP1, CDC42, GPC1, MAP3K6, MGLL, RELN, SGK1, SKP2, ZNF420

Column: 41467_2021_27442_MOESM5_ESM.xlsx-Supplementary_data_2-Unnamed_88
Caption: there was no evidence for GPCR mediated signalling (Supplementary Fig. 3a and Supplementary Data **2**)  Supplementary Data 2
Genes (10): CDC42, FZD1, GNG12, HRAS, JAG1, LAMB3, MAP4K2, RRAS, TLR4, ZNF415

Column: 41467_2021_27442_MOESM5_ESM.xlsx-Supplementary_data_2-Unnamed_89
Caption: there was no evidence for GPCR mediated signalling (Supplementary Fig. 3a and Supplementary Data **2**)  Supplementary Data 2
Genes (10): CREB3L1, DDIT4, DVL1, FLNC, FZD7, ITGA4, MVB12B, SRF, TIMP3, ZNF177

Column: 41467_2021_27442_MOESM5_ESM.xlsx-Supplementary_data_2-Unnamed_90
Caption: there was no evidence for GPCR mediated signalling (Supplementary Fig. 3a and Supplementary Data **2**)  Supplementary Data 2
Genes (9): EPHA2, FLNC, HLA-B, ITGA1, MYLK, PIK3R2, RPS6KA2, TGFB1, ZNF627

Column: 41467_2021_27442_MOESM5_ESM.xlsx-Supplementary_data_2-Unnamed_91
Caption: there was no evidence for GPCR mediated signalling (Supplementary Fig. 3a and Supplementary Data **2**)  Supplementary Data 2
Genes (8): CACNA1E, CKS2, CREB5, HLA-E, PDGFA, TCIRG1, TIAM1, ZFP82

Column: 41467_2021_27442_MOESM5_ESM.xlsx-Supplementary_data_2-Unnamed_92
Caption: there was no evidence for GPCR mediated signalling (Supplementary Fig. 3a and Supplementary Data **2**)  Supplementary Data 2
Genes (9): ACTB, BAD, COL1A1, EHD1, GNG12, IL1B, ITGAV, THBS2, ZNF107

Column: 41467_2021_27442_MOESM5_ESM.xlsx-Supplementary_data_2-Unnamed_93
Caption: there was no evidence for GPCR mediated signalling (Supplementary Fig. 3a and Supplementary Data **2**)  Supplementary Data 2
Genes (9): FLNA, JUN, MYL9, NPR1, PDGFA, SCRIB, SGK2, SH3GL1, ZNF211

Column: 41467_2021_27442_MOESM5_ESM.xlsx-Supplementary_data_2-Unnamed_94
Caption: there was no evidence for GPCR mediated signalling (Supplementary Fig. 3a and Supplementary Data **2**)  Supplementary Data 2
Genes (9): ATP6V0D1, CREB3L2, CYTH3, GNG12, GSN, ITGA5, NTRK2, TNC, ZNF251

Column: 41467_2021_27442_MOESM5_ESM.xlsx-Supplementary_data_2-Unnamed_95
Caption: there was no evidence for GPCR mediated signalling (Supplementary Fig. 3a and Supplementary Data **2**)  Supplementary Data 2
Genes (9): BIRC5, COL6A2, IL1R1, LAMB3, MAP3K5, TGFBR2, TMSB4X, ZNF3, ZYX

Column: 41467_2021_27442_MOESM5_ESM.xlsx-Supplementary_data_2-Unnamed_96
Caption: there was no evidence for GPCR mediated signalling (Supplementary Fig. 3a and Supplementary Data **2**)  Supplementary Data 2
Genes (9): CREB3L2, FZD2, GADD45B, HLA-F, IQGAP1, ITGA3, NCOA3, UCP1, ZNF440

Column: 41467_2021_27442_MOESM5_ESM.xlsx-Supplementary_data_2-Unnamed_97
Caption: there was no evidence for GPCR mediated signalling (Supplementary Fig. 3a and Supplementary Data **2**)  Supplementary Data 2
Genes (8): ACTB, FOLR1, FZD8, HRAS, HSPB1, PIK3R2, RAC2, ZNF253

Column: 41467_2021_27442_MOESM5_ESM.xlsx-Supplementary_data_2-Unnamed_98
Caption: there was no evidence for GPCR mediated signalling (Supplementary Fig. 3a and Supplementary Data **2**)  Supplementary Data 2
Genes (7): CD14, ITGA8, LAMB3, MYH10, PDGFA, PIK3R3, TNXB

Column: 41467_2021_27442_MOESM5_ESM.xlsx-Supplementary_data_2-Unnamed_99
Caption: there was no evidence for GPCR mediated signalling (Supplementary Fig. 3a and Supplementary Data **2**)  Supplementary Data 2
Genes (6): COL1A1, COMP, FLNA, PIK3R2, WNT5A, ZNF286A

Column: 41467_2021_27442_MOESM5_ESM.xlsx-Supplementary_data_2-Unnamed_100
Caption: there was no evidence for GPCR mediated signalling (Supplementary Fig. 3a and Supplementary Data **2**)  Supplementary Data 2
Genes (7): CDC42, LAMC3, NTRK2, PDGFA, TEK, WNT2, ZNF529

Column: 41467_2021_27442_MOESM5_ESM.xlsx-Supplementary_data_2-Unnamed_101
Caption: there was no evidence for GPCR mediated signalling (Supplementary Fig. 3a and Supplementary Data **2**)  Supplementary Data 2
Genes (5): ITGA5, MAP3K5, PDGFA, VEGFA, ZNF680

Column: 41467_2021_27442_MOESM5_ESM.xlsx-Supplementary_data_2-Unnamed_102
Caption: there was no evidence for GPCR mediated signalling (Supplementary Fig. 3a and Supplementary Data **2**)  Supplementary Data 2
Genes (6): DIAPH3, NGF, NOTCH2, NOTCH3, PIK3AP1, ZNF766

Column: 41467_2021_27442_MOESM5_ESM.xlsx-Supplementary_data_2-Unnamed_103
Caption: there was no evidence for GPCR mediated signalling (Supplementary Fig. 3a and Supplementary Data **2**)  Supplementary Data 2
Genes (6): ANGPT4, CREB3L1, GADD45B, ITGA3, TEK, ZNF577

Column: 41467_2021_27442_MOESM5_ESM.xlsx-Supplementary_data_2-Unnamed_104
Caption: there was no evidence for GPCR mediated signalling (Supplementary Fig. 3a and Supplementary Data **2**)  Supplementary Data 2
Genes (6): FZD1, ITGA3, MAPK8IP2, RAC2, YWHAH, ZNF480

Column: 41467_2021_27442_MOESM5_ESM.xlsx-Supplementary_data_2-Unnamed_105
Caption: there was no evidence for GPCR mediated signalling (Supplementary Fig. 3a and Supplementary Data **2**)  Supplementary Data 2
Genes (6): IQGAP3, ITGA4, MAPKAPK2, NGF, RAC2, ZNF224

Column: 41467_2021_27442_MOESM5_ESM.xlsx-Supplementary_data_2-Unnamed_106
Caption: there was no evidence for GPCR mediated signalling (Supplementary Fig. 3a and Supplementary Data **2**)  Supplementary Data 2
Genes (6): CYFIP2, DVL1, IL1RAP, ITGA3, SLC2A1, ZNF43

Column: 41467_2021_27442_MOESM5_ESM.xlsx-Supplementary_data_2-Unnamed_107
Caption: there was no evidence for GPCR mediated signalling (Supplementary Fig. 3a and Supplementary Data **2**)  Supplementary Data 2
Genes (6): ANGPT4, BAD, MYH9, RAC2, RASGRP1, ZNF587

Column: 41467_2021_27442_MOESM5_ESM.xlsx-Supplementary_data_2-Unnamed_108
Caption: there was no evidence for GPCR mediated signalling (Supplementary Fig. 3a and Supplementary Data **2**)  Supplementary Data 2
Genes (5): OASL, RASGRP1, TGFBR2, TNXB, ZNF195

Column: 41467_2021_27442_MOESM5_ESM.xlsx-Supplementary_data_2-Unnamed_109
Caption: there was no evidence for GPCR mediated signalling (Supplementary Fig. 3a and Supplementary Data **2**)  Supplementary Data 2
Genes (5): CEBPA, CREB5, TGFBR2, TLR4, ZNF181

Column: 41467_2021_27442_MOESM4_ESM.xlsx-Supplementary_data_1-gene_symbol
Caption: cells differentiated into beige and white adipocytes. The overlap of these two datasets revealed **1**  Supplementary Data 1
Genes (961): A4GALT, AADAC, ABCA2, ABCB7, ABCC5, ABCD3, ABHD12B, ABR, ACAA1, ACAA2, ACAD8, ACADM, ACADS, ACADSB, ACADVL, ACAP2, ACBD5, ACO2, ACOT2, ACSF2, ACSL5, ACVR1, ACVR1C, ACY1, ADAM33, ADAMTS10, ADAMTS9, ADAMTSL1, ADCY3, ADCY6, ADCY9, ADGRA2, ADGRB2, ADH1C, ADSS1, AFF2, AFG3L2, AGK, AGMO, AHNAK, AHNAK2, AIFM1, AJUBA, AK3, AKAP1, AKAP12, AKR1C1, AKR1C8, ALAS1, ALDH1L1, ALDH4A1, ALDH5A1, ALDOA, ALPK2, AMACR, AMPH, ANAPC15, ANGPT4, ANGPTL2, ANGPTL7, ANK3, ANKH, ANO3, ANO6, ANTXR1, ANXA1, ANXA11, ANXA2, ANXA4, AOX1, AP1B1, APLP2, APOB, AR, ARFGEF2, ARHGAP10, ARHGAP21, ARHGAP23, ARHGEF10, ARHGEF17, ARID5B, ARMC9, ARNT, ARNT2, ATL1, ATP5F1B, ATP5F1C, ATP5MC1, ATP5MC3, ATP5ME, ATP5MJ, ATP5PB, ATP5PF, ATPAF1, AUH, AXL, BAHCC1, BBOX1, BCKDHB, BCL2L13, BCL9L, BCLAF3, BCORL1, BDH1, BEX3, BICC1, BLVRB, BMERB1, BOLA3, BPHL, BRD3, BSG, BST1, BTC, BTG3, C1QBP, C1QTNF1, C1R, C1S, C1orf115, C1orf226, C4A, C4B, CABLES1, CACHD1, CACNA2D1, CACNB4, CALHM5, CALU, CAP2, CATSPER2, CAVIN2, CBR3, CCDC170, CCDC71L, CCDC80, CCDC92, CCND1, CCNH, CD44, CD52, CD83, CDC14B, CDH11, CDH2, CDK15, CDK5, CDKN2B, CDO1, CDON, CEP164, CERCAM, CES2, CFAP68, CHCHD10, CHCHD3, CHD7, CHPT1, CIAO2B, CIDEA, CITED2, CKAP4, CKMT1A, CKMT1B, CKMT2, CLIC1, CLPTM1, CLPX, CLSTN3, CLUH, CMYA5, CNKSR2, CNN2, COA3, COL11A1, COL12A1, COL16A1, COL1A1, COL1A2, COL3A1, COL5A2, COL6A1, COL6A2, COL6A3, COL8A1, COPS3, COQ2, COQ6, COQ9, COX17, COX18, COX4I1, COX5A, COX5B, COX6A1, COX6B1, COX6C, COX7A1, COX7A2, COX7B, COX7C, COX8A, COXFA4, CPM, CPNE2, CPT1B, CPT2, CRAT, CREB3L2, CRIM1, CRLS1, CRY2, CS, CSRP1, CTIF, CTSC, CTSD, CTTN, CYBRD1, CYC1, CYCS, CYFIP2, CYP11A1, CYP17A1, CYP26B1, CYP2C18, CYP2R1, CYP2S1, DAP3, DARS2, DBN1, DCN, DCTN1, DDO, DDR2, DDT, DECR1, DEFB132, DESI1, DGCR6L, DHRS11, DIAPH2, DLD, DLST, DMAC1, DMRT2, DNAI3, DNAJA3, DNAJB4, DNMBP, DOCK5, DSE, DTX1, DTX4, DUSP10, DYNC2H1, EARS2, ECH1, ECHS1, ECI1, ECI2, ECSIT, EDA, EFEMP1, EGFR, EHD4, EHHADH, EIF4EBP2, ELF3, EMP3, ENAH, ENDOG, ENPP2, ENTPD5, EPS8L2, ERBB2, ERCC8, ERMAP, ESR1, ESR2, ESRRA, ETFA, ETFB, ETFDH, ETFRF1, F5, F8, FABP3, FABP4, FAHD1, FAM110B, FAM114A1, FAM151A, FAM89A, FANCE, FAR2, FASTKD4, FAT1, FBH1, FBLN2, FBLN5, FBXO27, FDX1, FERMT1, FGF2, FGFR2, FH, FHIT, FHL1, FIBIN, FILIP1, FIS1, FKBP10, FKBP1A, FKBP9, FLAD1, FLT1, FMO3, FMOD, FNDC4, FOXP1, FSTL1, FURIN, FZD7, FZD8, GABARAPL1, GADD45A, GALE, GAPDH, GAS2L3, GATB, GCDH, GFM1, GFM2, GFRA1, GGT7, GHITM, GHR, GK, GLDN, GLG1, GLI3, GLIPR2, GLIS2, GLRB, GLRX5, GLS, GLT8D2, GNAS, GNG11, GNG2, GOLM1, GPAT3, GPC3, GPC6, GPD1L, GPD2, GPR176, GPR180, GPRC5A, GPT, GPX3, GPX8, GRIA3, GRK5, GRM8, GRPEL1, GSN, GSR, GSTK1, GUF1, GULP1, HABP4, HACD3, HACL2, HADHA, HADHB, HAGH, HDAC9, HDDC2, HECTD1, HEPN1, HIBCH, HIF1A, HIPK2, HK1, HLA-DMA, HLTF, HLX, HMCN1, HMGCL, HMGCS2, HOGA1, HOXA5, HOXA7, HOXB3, HOXB5, HOXB8, HOXC6, HOXC8, HPGD, HPSE2, HRCT1, HSD17B10, HSDL2, HSPA9, HSPD1, HSPG2, HTRA1, IARS2, ICAM3, IDH3A, IDH3B, IDH3G, IFFO1, IFI27L1, IFI30, IFT81, IGFBP3, IL17RD, IL17RE, IL6R, IL6ST, IMMT, INF2, INHBB, IRAK3, IRX3, IRX5, ISCA1, ISLR, ISOC1, ITGA11, ITGA5, ITGB5, ITGBL1, ITIH5, ITSN1, JARID2, JAZF1, JHY, KATNAL2, KCNB1, KCNIP2, KCTD1, KIAA0040, KIF1C, KIF2C, KLHDC7A, LACTB2, LAMA2, LAMB2, LARS2, LASP1, LATS2, LDAH, LETM1, LETMD1, LIAS, LIMCH1, LMCD1, LMNA, LMO4, LONP1, LOXL1, LOXL4, LPL, LRBA, LRIG1, LRIG3, LRP1, LRPPRC, LRRC2, LTAP1, LTB4R, LTBP1, LUM, LUZP2, LY86, LYPLA1, MAGI1, MAN2A1, MAOA, MAP1A, MAP1B, MAP3K1, MAP4, MAPK10, MAPK13, MAPK8IP2, MARK1, MBD2, MBNL2, MCC, MCCC1, MCRIP2, MDH1, MDH2, ME3, MECR, MEDAG, MEIS1, MET, MFAP2, MFAP4, MFGE8, MIA3, MICU2, MIMS1, MKKS, MLEC, MLLT1, MLYCD, MMP2, MMP27, MOCS2, MOGAT2, MORF4L1, MPDU1, MPHOSPH8, MPP7, MRC2, MRPL12, MRPL16, MRPL19, MRPL2, MRPL22, MRPL34, MRPL36, MRPL41, MRPL46, MRPL47, MRPL49, MRPL50, MRPS11, MRPS16, MRPS18B, MRPS22, MRPS24, MRPS25, MRPS31, MRPS33, MRPS5, MRPS7, MSI2, MSRB1, MSRB3, MT-ATP6, MT-ATP8, MT-CO2, MT-CO3, MT2A, MTCH1, MTCL1, MTERF3, MTFP1, MTIF2, MTLN, MTSS1, MXRA5, MXRA8, MYL6B, MYLIP, MYO10, MYOF, MYOM1, MYZAP, NADK2, NAMPT, NAP1L1, NAV1, NBL1, NDRG1, NDRG2, NDUFA10, NDUFA13, NDUFA2, NDUFA3, NDUFA9, NDUFAF1, NDUFB1, NDUFB10, NDUFB11, NDUFB2, NDUFB8, NDUFB9, NDUFC2, NDUFS1, NDUFS2, NDUFS3, NDUFS5, NDUFV2, NECAB3, NEDD4L, NEGR1, NEU1, NFATC4, NFIA, NFIC, NFIX, NFS1, NFYB, NIPSNAP2, NLGN4X, NMRK1, NNAT, NOMO3, NOTCH2, NPHP1, NQO2, NRBP1, NRBP2, NRCAM, NRIP1, NRXN3, NT5DC1, NTRK2, NUDT15, NUDT16L1, NUMBL, NUP88, NUPR1, NXPH3, OGDH, OLFM2, OLFML3, OSBPL11, OSBPL1A, OSR2, OTOF, OXCT1, OXNAD1, P2RX7, P2RY12, P3H3, PALM, PAM, PANK1, PANK2, PAPSS1, PARD3B, PARM1, PBXIP1, PCBD1, PCCB, PCDH19, PCDH7, PCDHGC3, PCK1, PCNX2, PCOLCE, PDCD4, PDE3A, PDE3B, PDE8B, PDGFC, PDGFRB, PDHA1, PDHB, PDHX, PDSS2, PDZD2, PDZRN3, PEAK1, PEBP4, PELI2, PEX3, PFKM, PGM1, PGRMC1, PHB1, PHLDA3, PHLDB1, PHYH, PI16, PID1, PIGM, PIGS, PIP5K1B, PITRM1, PITX2, PKD1L2, PKIA, PKM, PKP2, PLA1A, PLA2G4A, PLA2R1, PLBD2, PLEC, PLEKHB2, PLEKHG4, PLEKHG5, PLIN3, PLIN5, PLXNA4, PLXNB1, PLXNB3, PMEPA1, PMPCA, PMPCB, PMVK, PNKD, PNPLA2, PNPT1, PODXL, POGLUT3, POLDIP2, POLN, POLRMT, POMGNT1, PPA1, PPIP5K1, PPL, PPM1B, PPM1H, PPP1R1B, PPP2R2D, PPTC7, PRADC1, PRDX2, PRDX3, PRDX5, PRELID3B, PRELP, PREX1, PRKACA, PRKAR2B, PRKCE, PRMT2, PRODH, PRORP, PRR15, PRR16, PRR5, PRRX1, PRSS12, PSMA2, PTCD3, PTGIS, PTPDC1, PTPN4, PXDC1, QPCT, QSOX1, RAB11FIP3, RAB5IF, RARRES1, RASSF6, RBM38, RBP1, RBP4, RECK, REEP6, RESF1, RET, RETSAT, RGL3, RGS3, RHOQ, RILP, RMND1, RNF152, RNGTT, RNLS, ROR1, RPGRIP1L, RPLP0, RRAGC, RRN3, RTN3, RUNX1, RUNX1T1, RXRG, SAMM50, SCCPDH, SCO1, SCUBE1, SDHA, SDHB, SELENBP1, SELENOI, SEMA3G, SERINC2, SERINC3, SERPINE2, SERPING1, SFT2D2, SFXN3, SGK1, SGK2, SGMS1, SH3BP2, SH3PXD2A, SH3PXD2B, SH3RF1, SIRT3, SLC1A4, SLC22A3, SLC22A5, SLC25A11, SLC25A18, SLC25A19, SLC25A20, SLC25A23, SLC25A33, SLC25A34, SLC25A39, SLC25A4, SLC25A42, SLC25A5, SLC2A1, SLC2A10, SLC2A12, SLC36A2, SLC39A8, SLC41A1, SLC46A1, SLC4A3, SLC66A2, SLC7A8, SLC8A1, SLCO1C1, SLCO2A1, SLIT3, SLITRK6, SMAD3, SMARCA2, SMDT1, SMOC1, SMYD4, SNRNP25, SNTB2, SNX3, SNX7, SOD2, SORL1, SOX12, SOX9, SPARC, SPON1, SPR, SPRY1, SRGN, SSH3, ST3GAL1, STARD4, STN1, STOML2, STOX1, STRAP, STRBP, STS, SUCLA2, SUCLG1, SUCLG2, SUPV3L1, SYBU, SYMPK, SYT11, TACO1, TARS2, TBX15, TBX3, TCAF1, TCF7L2, TDRD1, TDRD3, TEAD1, TET1, TGFBR2, TGM2, THBS2, THBS3, THSD7A, TIMCC, TIMM44, TIMM50, TIMM8B, TIMMDC1, TIMP2, TLN1, TLN2, TMBIM1, TMED4, TMED8, TMEM140, TMEM141, TMEM164, TMEM218, TMEM230, TMEM38B, TMEM43, TMEM97, TMEM98, TMOD1, TMOD2, TMSB10, TNFAIP2, TNFAIP8, TNN, TNRC18, TNS1, TOB1, TOM1L2, TOMM40L, TPI1, TRABD2A, TRAM2, TRAP1, TRAPPC10, TRHDE, TRIM69, TRIOBP, TSFM, TSHZ2, TTC3, TTL, TUB, TUBA4A, TUBB, TUFM, TUFT1, TWIST1, TWIST2, TXNRD2, UBXN11, UCP1, UCP2, UGP2, UQCC1, UQCC3, UQCR10, UQCR11, UQCRB, UQCRC1, UQCRC2, UQCRFS1, UQCRH, UQCRQ, UST, VCAN, VDR, VEGFD, VWA8, WASF1, WLS, WNT5A, WSB2, WTIP, XXYLT1, YAP1, YBX1, ZDHHC9, ZFP36L2, ZNF385D, ZNF391, ZNF70, ZNF761, ZNHIT1, ZYG11B

Column: 41467_2021_27442_MOESM9_ESM.xlsx-S1d-Unnamed_0
Genes (11): ACSL5, ADIPOQ, CIDEA, COX7A1, CPT1B, DIO2, ELOVL3, FABP4, PPARG, PPARGC1A, UCP1

Column: 41467_2021_27442_MOESM7_ESM.xlsx-Supplementary_Data_4-i
Caption: not observe any secretion of TGFβ isoforms by mature human adipocytes into media (Fig. **4**)  Supplementary Data 4
Genes (314): ABHD15, ADAM12, ADAMTS1, ADAMTS12, ADAMTS15, ADAMTS18, ADAMTS2, ADAMTS4, ADAMTS6, ADAMTS7, ADAMTS9, ADIPOQ, ADM, ADPGK, AGRN, ANGPT1, ANGPTL2, ANGPTL4, ANGPTL8, ANTXR2, ANXA1, ANXA2, APOC1, APOD, APP, ARSJ, ARSK, ASAH1, AZGP1, BDNF, BMP6, BMPER, BTD, C1QBP, C1QTNF1, C1R, C1RL, C4A, C4B, C9orf72, CALU, CCDC80, CCN1, CCN2, CD14, CD63, CD9, CEACAM1, CFI, CHI3L1, CHI3L2, CHSY1, CLCA2, CLU, CNPY4, COL11A1, COL12A1, COL14A1, COL15A1, COL16A1, COL1A1, COL1A2, COL27A1, COL3A1, COL5A1, COL5A2, COL5A3, COL6A1, COL6A2, COL6A3, COL7A1, COL8A1, COL8A2, CPA2, CPB1, CREG1, CRIM1, CRLF1, CSF2RA, CTHRC1, CTSB, CTSD, DCN, DEFB1, DEFB119, DEFB132, DHRS11, DKK1, DKK3, DMKN, DPT, ECM2, EDIL3, EFEMP1, EFEMP2, EFNA1, EGFLAM, EMCN, ENOX1, ENPP2, ENTPD5, ENTPD6, EPDR1, F8, FAM20A, FAM20C, FAS, FBLN2, FBLN5, FBN1, FBN2, FCN1, FGF1, FGF2, FGF7, FIBIN, FLRT2, FLT1, FMOD, FNDC1, FNDC4, FSTL1, FSTL3, GABBR1, GAS6, GATD1, GBP1, GDF11, GFOD1, GHR, GLDN, GNAS, GPC6, GPX3, GPX7, GREM1, GSDMD, GSN, HEG1, HILPDA, HMGB2, HP, HSPG2, HTRA1, IFI30, IGFBP3, IGFBP4, IGFBP7, IGFBPL1, IL1B, IL1R1, IL1RAP, IL40, IL4R, IL6, IL6ST, INHBA, ISLR, ITGBL1, ITIH1, ITIH3, ITIH5, ITM2B, JAM3, LAMA2, LAMA5, LAMB2, LAMB3, LAMC1, LBP, LCAT, LGALS3, LGALS3BP, LIFR, LIPG, LNPEP, LOX, LOXL1, LPL, LRP8, LRRC17, LTBP1, LTBP2, LTBP3, LTBP4, LUZP2, LY6G5B, LY96, MAMDC2, MAN2B2, MASP1, MATN2, MATN3, MET, MFAP4, MFAP5, MFGE8, MGAT4A, MGP, MMP19, MMP2, MMP28, MMP8, MR1, MXRA5, NAMPT, NBL1, NDFIP1, NID2, NMB, NPC2, NRCAM, NRP2, NXPE3, OAS1, OGN, OLFM2, OLFML2A, OLFML3, PAM, PAPPA, PCOLCE, PCOLCE2, PCSK5, PCSK9, PDCD1LG2, PDGFD, PDZD2, PI16, PLA2G12A, PLA2G2A, PLA2R1, PLAT, PLTP, PLXDC1, PLXNB1, PM20D1, PODN, PPIA, PRADC1, PRELP, PRL, PROS1, PRSS12, PRSS35, PRXL2A, PSG4, PTEN, PTGDS, QPCT, QSOX1, RBP4, RNLS, S100A13, SCPEP1, SCRG1, SCUBE3, SDC4, SELENOP, SEMA3G, SERPINA3, SERPINE2, SERPINF1, SERPING1, SERPINI1, SFRP2, SIAE, SLIT2, SLIT3, SMOC1, SMPDL3A, SNED1, SORL1, SPARC, SPON1, SPON2, SRGN, SRPX2, ST3GAL1, ST3GAL4, ST6GAL1, STC1, STC2, SVEP1, TCTN1, TEK, TF, TGFB1, TGFB2, TGFBI, THBS1, THEM6, TIMP2, TIMP4, TMEFF2, TMEM98, TNFRSF11B, TNFRSF1A, TNFSF12, TSKU, TUB, TUFT1, TWSG1, TXNDC16, VCAN, VEGFC, VEGFD, VIT, VSTM4, VWA1, WNT2, WNT5A, WNT5B, YBX1
